Source: Rummagene, which extracts columns of genes from supplementary tables. Genes are given as human symbols even where the study used another organism, and not in the table's order.

Genes (11): APC, ERBB4, IDH2, KRAS, NOTCH1, NRAS, PIK3CA, PTEN, SMO, STK11, VHL
Column: MOL2-13-1913.nxml--Gene
Caption: We employed a negative depletion strategy to isolate Lin‐neg/CTC‐enriched cell population (CD45−/CD34−/CD**1**)  Cosmic mutations consistently detected in all generations of TNBC‐CTC liver metastasis CDX models. HCC, hepatocellular carcinomaNRASPTENKRASIDH2STK11ERBB4VHLPIK3CAAPCSMONOTCH1

Paper: PMC6717757
